Gene lists read by software from the paper's tables and supplementary files (Rummagene). Names were converted to human gene symbols, whatever the organism studied; row order is not kept.

Genes (6): C2, C3, C4A, C5, C6, C7
Column: 41598_2021_96329_MOESM1_ESM.docx-1-Unnamed_0
Caption: gender-matched unimpaired controls (C, 10 female, 60 ± 10 years, see supplementary material Table **ST I**)  Supplementary Information

Paper: PMC8448776
